Paper: PMC9067544
Gene lists read by software from the paper's tables and supplementary files (Rummagene). Names were converted to human gene symbols, whatever the organism studied; row order is not kept.

Column: KONI_11_2070338.nxml--Unnamed_3
Caption: genes by the EBV-driven malignant transformation of BL cells were found and summarized in **Table 3**  Identification of differentially expressed genes upon EBV-driven malignant transformationGene symbolIFNAR1JAK1STAT2KLF4KRT18Upregulated genes after malignant transformationHK1*HK2*GPI*PFKL*PFKMPFKPALDOA*TPI1PGK1PGAM1PGAM5ENO1*PKMLDHALDHB*ABL1*ERBB2
Genes (14): JAK1 PFKP TPI1 PGAM1 PFKM LDHA PKM PGAM5 IFNAR1 ERBB2 STAT2 KRT18 KLF4 PGK1
